Paper: PMC8119682
Source: Rummagene, which extracts columns of genes from supplementary tables. Genes are given as human symbols even where the study used another organism, and not in the table's order.

Column: 41598_2021_Article_89802.nxml--Gene
Caption: GO biological process or molecular function. Genes that are HH and HGS (see Table **2**)  HGS genes identified in modules associated with at least one trait: GCL, GCD, GCB, with severe memory impairment, or early/late disease onsetAMFRCHSY1*ISYNA1LGR4MGAT2*PLTPERBB4SMARCAD1DHX9MDH2HYOU1ASNSD1VLDLRfibroblast growth factor-activated receptor activityepidermal growth factor receptor signaling pathway
Genes (11): AMFR, ASNSD1, DHX9, ERBB4, HYOU1, ISYNA1, LGR4, MDH2, PLTP, SMARCAD1, VLDLR

Column: 41598_2021_89802_MOESM2_ESM.xlsx-Supplementary_Table_S6-Unnamed_1
Caption: values (r >|0.50|) with at least one trait, as described (Fig. 2c; Supplementary Figs. **S1**)  Supplementary Information 2
Genes (13): AMFR, ASNSD1, DHX9, ERBB4, FGFR2, HBEGF, HYOU1, ISYNA1, LGR4, MDH2, PLTP, SMARCAD1, VLDLR
